Paper: PMC6720460
Source: Rummagene, which extracts columns of genes from supplementary tables. Genes are given as human symbols even where the study used another organism, and not in the table's order.

Column: mmc4.xlsx-Table_S3-Unnamed_1
Caption: proteins. Representative terms are shown, and full details of enriched terms are shown in **Table S3**  Table S3. Full Details of Enriched Terms from Figure 2A, Related to Figure 2
Genes (65): ACACA, ACAD10, ACAD11, ACADM, ACOX1, ACSL1, ACSL4, ACSM3, ALAS1, ALDH18A1, ALDH1L2, ALDH2, ALDH3A2, ALDH7A1, CROT, DHCR24, DHRS7B, EHHADH, FASN, FASTKD1, FASTKD2, FASTKD3, FASTKD4, FASTKD5, FDXR, GATM, GLDC, GPI, HK2, IDE, LDHB, MCAT, ME1, MRPL10, MRPL35, MRPS10, MRPS11, MRPS14, MRPS15, MRPS16, MRPS17, MRPS21, MRPS5, MRPS6, MRPS7, MRPS9, MTHFD1, MTHFD1L, MTHFD2, NRDC, PC, PKLR, PMPCA, PMPCB, PYCR1, PYCR2, SHMT1, SHMT2, SLC25A13, SLC25A17, SPR, TIMM17A, TIMM17B, TIMM23, TIMMDC1
